Paper: PMC6420765 (part 6 of 8)
Gene lists read by software from the paper's tables and supplementary files (Rummagene). Names were converted to human gene symbols, whatever the organism studied; row order is not kept.

Column: 12864_2019_5550_MOESM5_ESM.xlsx-D4_vs_D9-Unnamed_4
Caption: comparison between each differentiation time-point and the preceding time-point, considering an overall FDR ≤ 0.0**5**  Polysome-bound vs. ribosome-free analysis. (XLSX 41 kb)
Genes (100): IGFBP6, RXRG, FGF4, PDZD4, LRRC55, PPP1R17, FNDC4, CACNG7, PIM2, FOXJ1, LCN15, LARGE2, DEFA6, VRTN, MAGEB17, SOX17, OLFM1, TMEM59L, C17orf107, POU5F1B, PCDH19, PLXNA2, GBX2, TNMD, ZCCHC12, PPP1R1B, SIT1, MSX1, CHGA, GAL3ST1, GLIPR2, CCKBR, ECEL1, NCAN, TCF7, FZD10, KLKB1, GFPT2, CYP26A1, ZSCAN10, CHST2, LGALS12, SNAI1, KITLG, RCN3, CD177, HHIPL2, CABP7, DUSP4, MATN3, SHISA3, LOX, CARMIL2, FOXC2, CACHD1, CRIPTO, CRLF1, RAB17, CBLN1, SLC7A3, PYCARD, ATP8B3, HTR1B, SOWAHD, TCL1A, RHBDL3, FOXA2, PALM3, TUNAR, ZAP70, DLL3, TUBB2B, PCDH10, POMC, AMER3, CAPG, CHP2, NRGN, SALL3, CDX1, ALPL, NOTUM, LFNG, FGFR4, NPTX2, CRABP1, ELN, JPH4, PLAAT5, HTR1D, DOC2B, USP44, CDH11, ITLN2, COCH, CAMKV, SOCS1, PLPP2, MEDAG, EMILIN3

Column: 12864_2019_5550_MOESM5_ESM.xlsx-D4_vs_D9-Unnamed_5
Caption: comparison between each differentiation time-point and the preceding time-point, considering an overall FDR ≤ 0.0**5**  Polysome-bound vs. ribosome-free analysis. (XLSX 41 kb)
Genes (63): RIPPLY2, CST1, PYDC1, COL9A2, GAL, SMIM24, POU5F1B, NTS, CST4, CD1D, FGF17, HES7, MFAP4, PLA2G2A, EVX1, RAB26, LHX1, TBXT, VENTX, AIF1, TBX6, MIXL1, CST2, WNT8A, CER1, GAD1, IL23A, SP8, EOMES, C19orf33, POU5F1, AQP5, ANPEP, C6orf132, PSMB8, SHFL, ZIC3, CDX2, PF4, HES3, SP5, MESP1, GJA1, ASS1, MESP2, SERPINE2, APELA, KCNK17, RARRES2, APLNR, FGF3, CRIPTO3, MSGN1, SHISAL2B, CXCL5, PCDH8, SNAI2, FOXF1, ADRA2C, PMAIP1, TNP1, LEFTY2, SFRP2

Column: 12864_2019_5550_MOESM5_ESM.xlsx-D9_vs_D15-FDR_0_05_logFC_2_RPKM_1
Caption: comparison between each differentiation time-point and the preceding time-point, considering an overall FDR ≤ 0.0**5**  Polysome-bound vs. ribosome-free analysis. (XLSX 41 kb)
Genes (42): ANKRD37, H1-2, SCT, PLP2, RAB3A, HAAO, H2AC8, IGF2, RRAS, G0S2, KDELR2, CD9, GYG1, FABP3, NUDT21, CRYAB, COPZ2, MASP1, H2BC5, MLF1, TM4SF1, C19orf33, AHSG, CHPT1, NMB, AQP5, FAM162A, OPTN, ASGR2, TPPP3, PLN, NHLRC1, SELENOK, INSL3, LDHA, FXYD1, PPP1R1A, GPI, S100A14, VGLL1, APOC3, IFITM1

Column: 12864_2019_5550_MOESM5_ESM.xlsx-D9_vs_D15-Unnamed_1
Caption: comparison between each differentiation time-point and the preceding time-point, considering an overall FDR ≤ 0.0**5**  Polysome-bound vs. ribosome-free analysis. (XLSX 41 kb)
Genes (69): C1QTNF12, FUT3, LMOD2, SOX8, FAM47E-STBD1, MYRF, ADM, TRH, XAGE2, ATP1A2, ARRDC4, VCAM1, C14orf180, PCK1, MB, CXCL16, GUCA1B, TNNI2, ABRA, ICAM5, NR1D1, EFHD2, SEPTIN5, CDKN1A, SERPINE1, COL6A3, LAYN, JUN, RRAD, TINAGL1, NPNT, REN, TESC, MVP, HTR1B, PDK4, IRX4, SHISA3, TINCR, C17orf107, DPP7, TBX2, APOA5, TXNIP, CSDC2, GJA3, FOXO6, MAB21L2, BHLHE40, LRRC10, TMEM38A, TMEM151A, FAM43B, GDF15, LUM, IGIP, RCN3, PIK3IP1, JUNB, DRD1, FBXO40, PRSS35, GPRC5A, COL3A1, AHNAK2, KCNJ4, FGF23, POSTN, FOS

Column: 12864_2019_5550_MOESM5_ESM.xlsx-D9_vs_D15-Unnamed_2
Caption: comparison between each differentiation time-point and the preceding time-point, considering an overall FDR ≤ 0.0**5**  Polysome-bound vs. ribosome-free analysis. (XLSX 41 kb)
Genes (45): CGA, FMOD, TMEM31, ENG, CST6, S100P, CDC42EP5, TMEM176A, SST, PPP1R1B, PPP1R3C, GNRH2, AFP, COX6A2, AMBP, CKM, HSPB3, NPPA, COX7A1, H2AC6, DES, BIRC7, RXRG, RARRES2, KLHL41, MYH7B, MYL2, MFAP4, TGFBI, PTGDS, FHL2, TCAP, INHA, AQP1, MAP1LC3A, NPPB, VPREB3, ACTN3, HAMP, TRIM63, ALB, ACTN2, SERPINA1, DCN, MYOZ2

Column: 12864_2019_5550_MOESM5_ESM.xlsx-D9_vs_D15-Unnamed_4
Caption: comparison between each differentiation time-point and the preceding time-point, considering an overall FDR ≤ 0.0**5**  Polysome-bound vs. ribosome-free analysis. (XLSX 41 kb)
Genes (43): NR6A1, VGF, RASSF10, HCRT, KLHDC7A, PLP1, CYP1B1, FOXC1, HPGD, ZSCAN10, HPX, PCLAF, B3GALT1, SIX3, SPRY4, L1TD1, BNIPL, PRDM1, APELA, SLC7A3, PYCARD, H2BC9, GNG11, FOXI2, SEC11C, GREM1, PIMREG, TM4SF18, AARD, CENPU, ESPL1, IGSF9, GPR183, IFI16, PDE1B, FAM110D, UCHL1, CD40, ADAM28, ACKR1, DGKI, EPHB6, LRRC55

Column: 12864_2019_5550_MOESM5_ESM.xlsx-D9_vs_D15-Unnamed_5
Caption: comparison between each differentiation time-point and the preceding time-point, considering an overall FDR ≤ 0.0**5**  Polysome-bound vs. ribosome-free analysis. (XLSX 41 kb)
Genes (32): FOXI3, ZWINT, SOX2, SOST, TRIML2, FCN3, KLF1, HAS2, SIX1, MYBL2, NPY, CMTM5, KEL, CD34, ACTA2, APLNR, LIN28A, DDIT4L, OTX1, LRRTM1, CTSV, SOD3, FGF8, SERTM2, CYP26C1, TCTA, SALL1, OTX2, CLN6, ENHO, LRRC4, CYP26A1

Column: 12864_2019_5550_MOESM4_ESM.xlsx-R_D0_vs_D1-Row_names
Caption: 2b, data available in Additional file 3. Aggregation of embryoid bodies during the first 2**4**  Ribosome-free RNA-seq data of comparisons of each sample against the preceding time-point (FDR < 0.05). (XLSX 1508 kb)
Genes (315): CHAC1, PIR, CDKN1A, MAPT, SEPTIN4, LHPP, PLD1, GNPAT, TMEM18, EOMES, FHL1, ACTA1, RNF138, AMZ2, SMIM20, IER5, ETNK2, COMMD4, ALDH2, GNAI2, DDIT4L, ZNF775, RHOB, LCMT1, SDC4, SLC6A16, SPG21, IGF2R, TAF6, NES, AMH, ANXA1, CEP20, B3GNT2, SLC25A5, MEST, JDP2, SEPTIN5, AMDHD2, DACT1, EEF1A2, APH1A, TBX3, POMGNT2, MTHFD2, PLP1, ZNF883, RALGPS1, LSM14A, PCBP2, FAM229B, MSRA, EIF1, CWC27, AKAP7, SARS1, RNF130, TNS4, TM7SF2, DDIT4, NOB1, HABP4, ACTC1, TKT, TAF7, ARMC12, ENC1, ESYT1, PYGM, MMD, RBM20, MFAP4, TRAF7, PLXNA2, KEL, FXYD5, ASNS, MTHFD1L, TMEM158, RAI2, TGFBI, G0S2, OLFM2, ATP6V1E2, BECN1, SHMT2, TMEM176A, ELOVL5, BRD8, TXNRD2, RGS10, TCP11, GPR75, APELA, RASSF4, PDE4B, TOR4A, OVGP1, COPS7B, LMO4, PAQR8, AGBL5, CHST9, SLC71A1, FEZ1, CRTAP, SSRP1, RINL, LEMD1, STN1, EIF2S3B, ACTG1, TSPAN15, GAPDH, SEZ6L, CAMK2N1, PGD, SMARCD3, NSUN7, DUSP6, SPATS2L, TRAF3IP2, MTA3, SOX17, HNMT, CHN1, HPGD, PTH1R, CERS2, ZNF16, TMEM45A, NPTX1, EMP3, HPN, LHX1, ZFYVE26, DCAKD, BMF, TYK2, MLF1, RABGGTA, GYG1, CHID1, HTRA1, CLDN4, RALYL, STARD10, CAPZB, EGR2, RBPMS2, IFITM1, DUSP4, USH1C, ALPL, ERGIC1, DBNDD1, CNPY1, CCNI, FKBP1B, SPATA18, PRMT3, ADIPOR1, RBPMS, DYM, SMOC2, SERPINE1, CPNE2, PIGM, ICA1, DEGS1, ABRAXAS1, KATNAL2, RAP1GDS1, GNAS, PMP22, BBS9, PRKAG2, WDR5B, SLC44A3, UBA2, GDPD5, GPI, SORBS2, SLIT3, LCP1, ATP6V0A1, RWDD1, TARS1, BMP7, ADPRHL1, EPHB2, ZNFX1, TMEM108, VGF, RAD23A, EI24, OIT3, GALNT11, RAB28, GARS1, BTG2, SERPINB4, GMPS, SDK2, LTA4H, LRRTM3, LDAF1, PDLIM1, APOB, NPAS4, CCNG1, MYBPC3, ASS1, AGT, IGBP1, APOE, SLC25A3, IMPDH2, FBXO27, BEX1, DTNB, AASS, SKP2, CDK16, FGF19, CHMP2A, FILIP1, EFEMP1, VDAC1, ADA, DNASE1L1, TMOD1, GRB14, SEPTIN1, NT5DC2, AHCY, TPM1, SLC39A14, METTL5, JAK1, CAMK1G, C20orf203, ARHGEF25, CEP70, YBX3, COL7A1, SHISA3, TTC9C, CCT4, F2RL2, DDB2, CRYL1, EMD, EIF4EBP2, VGLL4, IGSF21, RNF227, PRR22, FABP7, OPTN, MYL6B, AIP, NOA1, SEPTIN6, PGM1, ST3GAL4, CAMLG, KLF6, AVEN, CLIP1, ETHE1, PRDX6, POLR3D, EGR1, OLFML2A, GPR160, DKK1, ADSS1, PSAT1, ARRDC3, REEP2, PRKRA, JOSD2, ADGRG3, CGA, PPP1R1A, RAB33A, GRK6, MLLT3, ACSM3, H3C1, CALCOCO2, CMBL, WIPI1, MEDAG, MAGEH1, FOXB1, CNTN2, SYNDIG1, AP1M2, EIF2D, TRIO, PHYH, NT5DC1, DNAJC4, KCMF1, GPR55, PYCR1, LIPT1, CREG1, GLUL, RAB4A, CYB5R2, MTA1, SDSL

Column: 12864_2019_5550_MOESM4_ESM.xlsx-R_D0_vs_D1-gene_id_x; 12864_2019_5550_MOESM4_ESM.xlsx-R_D0_vs_D1-gene_id_y
Genes (312): TMEM158, BRD8, G0S2, ALDH2, RBM20, ACTG1, ACSM3, NSUN7, RBPMS, MYL6B, CDKN1A, ALPL, IER5, KCMF1, AVEN, CLDN4, LMO4, TRIO, MAPT, RHOB, LHX1, SPATA18, CNTN2, SLC25A3, DNAJC4, RAB28, DDIT4L, PLD1, CMBL, GPI, CGA, CALCOCO2, WDR5B, DTNB, GRB14, OLFML2A, CAMK1G, CCNI, TAF6, APELA, GPR160, SHISA3, COL7A1, TSPAN15, VGLL4, EIF1, PRDX6, TRAF3IP2, DEGS1, SSRP1, CRTAP, FGF19, AMH, F2RL2, PIGM, FXYD5, TMEM18, PDE4B, SYNDIG1, JOSD2, PRKAG2, CEP70, CAMLG, SLC71A1, OIT3, B3GNT2, SLIT3, NOB1, ELOVL5, TM7SF2, SLC44A3, LCMT1, RALYL, TNS4, GAPDH, RWDD1, DDIT4, CHAC1, TXNRD2, ASNS, ENC1, NT5DC2, LCP1, RALGPS1, POLR3D, FKBP1B, GPR55, SHMT2, ARMC12, JAK1, EOMES, SPG21, SPATS2L, ANXA1, GLUL, TCP11, AGT, ARHGEF25, PGD, TMEM176A, C20orf203, FABP7, GNAI2, TARS1, ATP6V0A1, SEPTIN4, MTHFD2, RGS10, NT5DC1, WIPI1, RABGGTA, COMMD4, BMP7, PCBP2, TOR4A, CEP20, AKAP7, ACTC1, MLLT3, ICA1, ADSS1, TYK2, EEF1A2, SORBS2, ESYT1, HPN, ZNF775, FILIP1, TTC9C, IGBP1, RAB33A, IGSF21, SLC25A5, TMOD1, ETHE1, DKK1, PLXNA2, HPGD, PPP1R1A, UBA2, MYBPC3, EFEMP1, GPR75, APH1A, ST3GAL4, AHCY, CNPY1, BTG2, PIR, RAP1GDS1, KATNAL2, GNAS, CDK16, ERGIC1, RNF130, MSRA, TRAF7, SLC6A16, PLP1, AIP, RBPMS2, SOX17, YBX3, FAM229B, CWC27, SEPTIN5, COPS7B, SMARCD3, SDC4, METTL5, RINL, CHMP2A, SEZ6L, REEP2, BECN1, EIF2S3B, CHID1, PMP22, EI24, POMGNT2, NES, TBX3, TPM1, MEDAG, RNF138, IFITM1, MAGEH1, SEPTIN1, EGR1, CYB5R2, MTA1, EGR2, LDAF1, EIF2D, MTA3, MTHFD1L, SERPINB4, FBXO27, MMD, IGF2R, CAMK2N1, HABP4, ETNK2, FEZ1, PAQR8, EMP3, RAB4A, VGF, PTH1R, APOE, PRR22, ASS1, HNMT, KEL, PGM1, PRKRA, DUSP6, CCNG1, MLF1, STARD10, CPNE2, ATP6V1E2, PYGM, GYG1, ZNF16, SERPINE1, JDP2, APOB, GDPD5, CERS2, AASS, SDK2, AMDHD2, TMEM45A, GALNT11, SDSL, EPHB2, SKP2, ACTA1, EMD, DNASE1L1, USH1C, LRRTM3, GMPS, CAPZB, DCAKD, SLC39A14, BBS9, DDB2, DACT1, CREG1, DBNDD1, CRYL1, FHL1, PRMT3, NOA1, AGBL5, TKT, OVGP1, STN1, FOXB1, LEMD1, LHPP, OPTN, RAI2, OLFM2, PHYH, IMPDH2, PSAT1, BEX1, PYCR1, SMOC2, TAF7, ADA, CHST9, ADPRHL1, GRK6, DYM, ZNF883, LIPT1, ARRDC3, PDLIM1, ADIPOR1, H3C1, LTA4H, NPTX1, GNPAT, SMIM20, MFAP4, LSM14A, EIF4EBP2, MEST, TGFBI, AMZ2, CLIP1, TMEM108, BMF, HTRA1, NPAS4, VDAC1, RAD23A, KLF6, CHN1, CCT4, RASSF4, DUSP4, ABRAXAS1, ADGRG3, ZNFX1, AP1M2, ZFYVE26, SEPTIN6

Column: 12864_2019_5550_MOESM4_ESM.xlsx-R_D1_vs_D4-Row_names
Genes (909): DLL1, ABCC12, ASXL1, ANPEP, MEDAG, ESYT1, GPR176, ABI3, COLEC12, WNT5A, PCDH15, LAPTM5, TRIM69, NRG2, CASQ1, HOMER2, PGPEP1, SMPX, GATA3, DACT1, ITGA8, SFRP5, RPS6KL1, MRPS7, RXRG, ID2, TFE3, EHBP1L1, MYL4, CTDSP1, ATP5MC2, BIRC7, MT1X, ADA, NANOG, SAMD11, ERAS, PNPLA4, ARL4C, DNAJC4, MEIS3, JAG1, RRAS2, TRNP1, HYI, AK3, C16orf86, STARD10, CHRNB4, MN1, IER5, SCPEP1, NEO1, NOTUM, LSM3, TRMT9B, DLX2, HOPX, HECW2, MESP2, HSPA9, ICAM5, STARD9, LRRC47, FAM89A, BCHE, VIM, CACNA1G, PSME3, ADAMTS10, NKX2-6, DLK1, POLR3G, COL5A1, ZNF165, SAMD3, GATA4, LRRC8A, SPACA6, TGFBR2, IGF2, LIPG, TCP11, AIP, SEMA3C, SLC25A3, TMEM132C, HMGCS2, CAPS, LAMB1, NLGN4X, CSF3R, ZNF83, TMEM31, PLXNA4, BMP5, SMAD9, GRK5, KCTD7, IRF2, SMOC2, ITGA9, ZNF514, PHEX, ADAM11, BICDL1, JARID2, SDC1, PCED1A, PPP1R17, SNRPG, KCNMA1, REXO2, FAM222A, TRIM37, INPP5D, IP6K3, ADRA2C, MSX2, NCS1, EPHA4, KCNA5, SKIDA1, OAZ2, NPPA, FBN2, HIGD1A, TRIM54, CAMK1G, GLB1L3, ID4, DPYSL3, GAP43, EHD4, GPR35, CABLES1, CERCAM, SLC51B, TSN, OGDHL, CAMK2N1, CNPY2, C5AR1, ZNF521, MICAL2, SCNN1G, NINL, TMSB4X, SULT1A1, GLA, CDH11, IRS1, PPFIA4, DHRS2, SLC16A11, MSX1, CLU, ASPG, LNX1, SMYD1, GULP1, NRGN, DYSF, SCN3B, PABPC1, OVGP1, COL4A6, NOG, PYROXD2, GATA6, CMBL, S100A14, DCTN3, TMEM121, ROR2, TNFRSF11B, GIMAP5, SKA3, PLAT, SPIB, KLHL14, TWIST1, TRIM17, HMOX2, GLIPR1L1, FABP3, EFNB1, SUMO1, RASGRF2, KEL, OSBPL10, EBF3, EBNA1BP2, GLDN, USH1C, AHSG, IFI16, TNFRSF21, PARD6A, VGLL4, JAKMIP1, TBX6, EIF5AL1, LTBP4, AOPEP, TMEM54, LHFPL6, ENSA, HTRA1, MT1F, PEA15, SLC7A7, PPP1R14C, CNTFR, C1orf105, HAS2, BICD1, MZT2B, SCAMP5, PGM5, LRAT, BGN, HHIPL2, CAMLG, COL5A2, USO1, TLE6, ZNF524, RYR2, LAMA1, H2AC12, PDPN, ADAMTS15, ADAMTS16, HRC, BMP4, TSPAN18, HOXB2, KIFC2, PCDH19, CRH, PSMC4, SLC41A2, GYPE, RASL11B, SOX12, NMRK2, FOXL1, MUC4, ABCG2, TLE1, AMHR2, NCAN, IL20RA, LRRC1, PAPPA, CFC1B, BMS1, KLK1, TWNK, VCL, ARC, CRB2, FADS6, CCDC92, MESP1, HAVCR2, FN1, ATP6V1A, CLDN7, ARSL, SCGB3A2, IGFBP6, RBBP8NL, CCBE1, EPB41L3, ADAM28, HMX1, CAST, SHISAL2B, NLRP12, COL13A1, ADD2, VAMP5, TMEM200B, SEPTIN1, FOXF1, FGF3, KIF26B, SMLR1, HAAO, LNPEP, MMP24, SLC16A3, KLF7, P2RX3, LENG8, PTPN13, MMP19, PDE4B, METTL8, PNO1, BDNF, CLDN5, DTNA, FARP1, DKK1, SMIM14, GRPR, RHOBTB3, RHOU, SALL1, SERPINE2, TRIB1, SMIM26, DAB2, GNL3, CD24, VSNL1, LCN15, PITPNC1, HIF3A, FOXO1, ZNF503, EPHB3, SIPA1L2, SEMA6D, RBP1, CASP3, ID1, NOP10, FAIM2, PPARG, ACSM3, ADCY1, KLK13, DLX4, C1QTNF4, EMP1, PRDM14, SP6, NDUFAF7, BID, ABHD5, GRIA1, MEIS2, MT1H, PGLS, SLC22A23, COL1A1, TRIM9, TNC, VPS37D, VLDLR, MAP3K21, SLC25A44, ATP6V0E2, RARB, SESN1, MRC2, CFC1, GUCY1A1, PLN, USP28, SNAI2, HEPACAM, MOGAT3, FGA, ETV4, SERTAD2, DCUN1D5, HS3ST3A1, TNFRSF12A, KIF1A, MRS2, SEC11C, DRD2, TMEM185A, ELN, GLIS1, IFI27L2, MAGEH1, RALYL, B3GNT8, PTGR3, LMAN2, UQCRB, ARL6IP4, SGCA, ABHD14B, DLX6, SLC27A6, GCN1, WNT8A, SYNDIG1, ACTG1, LIN7A, PRMT3, IRX3, CDH10, JUN, NME8, CYFIP2, CLCNKA, KCNS3, MLLT6, TMEM101, DLX3, EZR, ITGA5, CTCF, ADRA1B, EDNRB, HOXA1, MEGF10, EPB41L2, TMEM132E, ISL1, NIPSNAP3A, EIF5A, STK38L, USP2, GPM6B, DPM3, TUBA4A, CFAP43, SMIM24, APOC1, HAND1, PLPP4, SOCS3, CD6, NTS, CLSTN2, TMEM119, SPACA9, HSPB7, SNAI1, CNTNAP1, TANC1, BLOC1S5, EIF2AK4, CACNG8, COL14A1, ZEB2, THYN1, IFIT3, PDCD2L, WDR86, PCNX2, RBM20, NAT10, HOXB3, OPN3, FTL, SELENOT, SERPINE1, DNAH1, PRTN3, AKAP1, ADGRG3, CTF1, TSR2, TENM4, TIMM17A, EPOP, CFAP95, FAM131B, ALDH3A2, PTH1R, GLI2, NFE2, EFEMP2, FOXS1, GREB1L, CREB5, WLS, NTF3, PRSS23, AQP7, HCN4, MIXL1, CMTM5, APOBEC2, CENATAC, MLLT3, FARSA, SS18L2, CLDND2, PABPC3, BAALC, MPPED2, MOG, RRAGD, ANXA1, APLNR, PLSCR5, KIT, STC1, RABGAP1L, SMAD6, COL23A1, HSPB2, VGF, MYOM1, FOLR1, BMPER, CRABP2, ZCCHC18, AMN, PLCXD3, INSRR, DYNC1I1, MAD2L2, SCG3, HEY1, MYO3B, PPIL1, ZNF385A, GATA5, AKR1B1, SOAT1, PMP22, STAT3, CPEB1, MARVELD3, NRG1, NDUFS6, STMN2, CKM, TFRC, CH25H, IRX1, FCN3, USP43, MGST2, IQCN, MYOCD, GAD1, UNC5C, TMEM88, VSTM1, COL4A5, NPY1R, HOXB1, SLC17A5, SNRPN, BIRC2, CPA1, LYPD1, LEFTY2, TECRL, OBSCN, KCTD10, FAM43A, FSD2, ACAD8, CEACAM21, PGF, PAX3, GYPC, EPS8L2, KYNU, BLOC1S2, PHF19, ATP6V0E1, FLRT3, STBD1, SLC6A16, EBF4, FKBP7, SEPHS1, LRRC32, LRRC63, PDGFRA, ZAP70, NPTX1, DLC1, COL2A1, TFAP2A, FGF8, LEF1, MOV10, N4BP2L1, CNTNAP2, PTPN18, RNF5, AHDC1, CLDN6, MOBP, TMT1A, TRIML2, BEX2, HAPLN1, OLFML3, SPP1, CMTM8, RMND5B, SPMIP8, BIN1, TMTC2, FABP7, TENT5B, TET2, ADAM12, CLEC11A, STXBP6, PTPRM, C20orf203, PLAAT3, RAB7A, HAND2, WARS1, PFDN5, FOXA2, PDGFRB, MMP2, FGF16, GRIN3B, MEA1, SHISA6, JCAD, ELFN1, GPR183, PRKD1, ATOH8, C11orf96, F2RL2, TSR1, KAZALD1, CXXC4, CLDN3, GPNMB, TXNRD2, RAI1, SYT7, KCNG1, NME1, GDAP1, SCN11A, OSBPL3, WNT11, GYPB, SP5, CDX2, ARL14, RCSD1, VSTM2L, TPGS1, MSGN1, ADAMTSL2, THY1, CHD7, GNPDA1, SYTL1, CXCL3, RGS13, TGFBI, ADCK2, TNP1, RADIL, HIGD2A, ZNF398, MICOS13, ASS1, PANX3, MYRFL, NKD1, USP5, TERF1, GAS1, SLC31A1, CAVIN1, LEMD1, HVCN1, NRTN, CDR2, CHD3, L1TD1, SIX1, MOK, EVA1B, TFPI2, IGDCC4, MAP3K15, MCAM, TMEM256, PKNOX2, DRC7, ARHGAP6, UBXN1, POLD4, DEFB1, TRAPPC6A, SLIT2, LGI1, ADRB2, SVEP1, ATP5MC1, LIX1, FREM1, C10orf71, SLC39A5, ASIC1, CFAP53, PSKH2, ERBB3, SEMG1, P2RX1, CEBPE, USP3, AP1B1, CADPS2, HES7, AMOT, CHRD, PLAGL1, PLEKHA6, NCAM1, HPN, ETV2, SLC8A1, STAC, JADE1, NTMT1, CEBPZOS, SLC46A3, SH2D3C, C17orf114, MANF, FAXC, EEF2, TRH, GABRP, CNTNAP4, GDF3, SOAT2, ARHGEF17, ST8SIA1, MAPK10, NAA38, EMG1, ALPK2, ZNF518B, PIM2, KCNJ5, FOXA1, PALM, FGF17, ACSS3, SLC35F2, TAGLN, DOK6, HSD11B2, VAV1, FOXC2, PMAIP1, ARPC4, TMEM18, VPS28, PARM1, ZIC3, ALKBH7, FCRL5, AXL, KRT19, HRK, CADM1, TEX2, SNX24, AMIGO2, TNNI1, KCNH3, OGT, PF4V1, ELAVL2, CNPY1, TIMP4, POLR3K, TBCA, TM4SF18, GNGT1, NUDT8, EFS, SHC3, IL3RA, CBLN1, MEIS1, EXD3, FLNC, MT2A, FGG, RPL13A, TTLL3, ARHGAP28, UCHL1, NPPB, RBM24, IGFBP7, KCNK17, CNTN5, AQP10, WNT3, CD9, CEBPZ, VIPR2, TBX3, COP1, ADRA2A, CACNA2D3, MACROH2A2, ADGRD1, FZD1, FGF2, PRTG, TMEM82, TENM1, FOXF2, SMPDL3B, IGBP1, RASGRP3, WIPF3, FZD4, SMARCD3, FMOD, MGMT, TCEA3, BAHCC1, NAPEPLD, DNAJB6, PAX2, BNC2, NECAB3, CDX1, AZU1, IER5L, PLA2G2A, CDKN1C, SDK2, OCIAD2, TM4SF1, MAML3, VWF, FZD2, NKX2-5, SLF2, FAM229A, PLXNA2, SLC11A1, MYLK3, MARCHF3, H2AC25, MFAP4, NUDC, TCF21, PDZRN3, TBXT, EMP3, PLAU, WNT4, ATP8B3, PRRT2, MCU, RIPPLY2, DUSP15, TIMM8A, ZNF703, MBNL3, IGFBP5, COL8A1, TPI1, HK1, PIPOX, PRAP1, DPPA4, NTAQ1, VMP1, SLC35G2, PCDH8, RIMKLA, RASL10B, DYRK3, ZNF516, LHFPL2, IRX5, ZBTB10, FOXC1, TMOD1, HSD17B11, POLR2K, IFT172, CD1D, COL9A2, TSPAN11, PREX1, CCDC183, MYL3, CCN1, UBE2W, KDM6B, LRRTM1, LYNX1, CAMK2A, MAGEA11, TXNDC12, CAPN9, HES4, NOA1, AHNAK

Column: 12864_2019_5550_MOESM4_ESM.xlsx-R_D1_vs_D4-gene_id_x; 12864_2019_5550_MOESM4_ESM.xlsx-R_D1_vs_D4-gene_id_y
Genes (911): DAB2, PDGFRA, CASP3, GPR35, EPHA4, RASL10B, VMP1, EIF5A, MBNL3, ABCC12, JAG1, RGS13, TRIM69, PCDH8, CCN1, APOC1, SMPDL3B, NEO1, NRGN, PABPC1, FAM229A, EDNRB, AQP10, ZNF165, TBCA, TTLL3, SOX12, HMOX2, DHRS2, DPYSL3, NTS, PIM2, MSGN1, WNT11, ZBTB10, MMP19, TFE3, GAP43, HEY1, AKAP1, ADAM12, ANXA1, ROR2, PMAIP1, SKIDA1, TMEM31, SMPX, FADS6, GLIS1, CAPS, GYPC, DLX3, PEA15, PLXNA2, MOGAT3, ACTG1, PLSCR5, PCDH15, OAZ2, BMS1, SLC51B, HIGD2A, PSKH2, CDH11, ASIC1, CFC1, NRG1, FGF16, ID1, CABLES1, IFI27L2, RPL41, MEGF10, COL1A1, LRRTM1, CD6, HOXB1, FLNC, CHD3, PLXNA4, CBLN1, ENSA, PDZRN3, AIP, HAAO, WNT5A, PPARG, SALL1, PLEKHA6, USO1, MYO3B, ZNF503, HMX1, TXNRD2, STARD10, FOXL1, NFE2, TANC1, GDAP1, POLD4, MOV10, CDX2, NTAQ1, SCAMP5, CDR2, SLC25A44, MACROH2A2, WNT4, KLF7, SLC6A16, LGI1, FOLR1, PARM1, CTCF, KCTD7, TM4SF18, CNPY1, SLC31A1, VIPR2, BCHE, CD1D, MESP2, LYPD1, MGST2, ADAM28, ATP6V1A, SLC22A23, C10orf71, IRX1, DACT1, SP6, CLDN7, NLRP12, DRC7, PLPP4, MAD2L2, WDR86, PALM, NOG, MARCHF3, MAPK10, IFI16, L1TD1, MYRFL, IGDCC4, SCN3B, BID, AK3, IER5, NCAN, PTPN18, TM4SF1, LAMB1, WNT8A, ZNF117, NDUFAF7, COL4A5, CCBE1, SLC35F2, ADCK2, CLEC11A, CACNA1G, FAM131B, KEL, ESYT1, MOK, ADRA1B, SHC3, TSPAN18, VGF, TMEM256, ZAP70, FN1, SYNDIG1, RBM20, SMAD9, ADAMTS16, C16orf86, RADIL, FOXA2, C5AR1, VGLL4, RNF5, ADAMTS15, GABRP, ATP5MC2, SIX1, CFAP95, HIGD1A, KIT, LAPTM5, SOCS3, OGDHL, FGF3, SEMG1, TNFRSF11B, AHSG, PTGR3, GATA5, SLC35G2, STAT3, CAPN9, LCN15, SLC16A11, FOXC1, MAP3K21, TWIST1, ATP6V0E2, BDNF, HRK, AP1B1, PITPNC1, ZNF514, B3GNT8, CNTNAP1, ZNF398, UBE2W, FCRL5, HPN, GYPB, LHFPL2, EMG1, CNTN5, TRIM17, DYRK3, NME1, MFAP4, ISL1, RPS6KL1, PCED1A, BLOC1S2, HIF3A, KCNA5, TRIB1, NME8, MYL4, PMP22, PKNOX2, CMBL, ARL4C, IRF2, TSPAN11, BICD1, CHD7, CH25H, SPMIP8, TRIM54, CAVIN1, NAPEPLD, BAALC, MT1F, ADAMTSL2, STXBP6, TRIM37, CADPS2, ZNF385A, ZNF83, MESP1, DLL1, TRIM9, CAMK1G, TMOD1, INPP5D, MYOCD, LNX1, RXRG, GPR176, IRX5, RPL13A, HYI, MICOS13, LRRC8A, IQCN, PRTN3, GLB1L3, STC1, CACNG8, PAX3, NRG2, TMEM88, HK1, CEACAM21, CDH10, PABPC3, ETV4, MIXL1, MSX2, SMIM24, TNNI1, CERCAM, MEIS3, TCP11, TMEM200B, CNTNAP2, HAPLN1, SHISA6, RHOU, CACNA2D3, EBNA1BP2, FREM1, DNAH1, BNC2, IGF2, USP2, STK38L, TBXT, MZT2B, PLCXD3, AKR1B1, RRAS2, TIMM8A, COLEC12, GLDN, ERAS, MSX1, ADCY1, SCGB3A2, TMEM101, SIPA1L2, ADGRG3, BIRC7, COL4A6, MEDAG, CENATAC, RHOBTB3, EMP1, RIPPLY2, NINL, OLFML3, MEIS1, MRPS7, SDC1, ARPC4, NOA1, GATA6, PCNX2, DYNC1I1, TAGLN, USP28, HOPX, VCL, SLC25A3, GUCY1A1, NMRK2, IER5L, ADGRD1, LIN7A, TNP1, MT1H, SPIB, CD24, TET2, TGFBI, AMHR2, RBM24, SERTAD2, BAHCC1, TIMP4, RAI1, TMEM132E, SYT7, BEX2, SEMA3C, ASS1, SPACA6, FABP3, IGFBP7, ARHGAP28, FAM43A, NOTUM, EZR, WARS1, MRS2, SLF2, RMND5B, DRD2, TENM1, RBBP8NL, MEA1, WNT3, AMN, LSM3, PLAT, ATP6V0E1, EHD4, SNAI1, COL5A1, PTPN13, GREB1L, LHFPL6, ACSM3, FGF2, TRH, NUDT8, MLLT6, F2RL2, GPM6B, CADM1, GRPR, NKD1, SCG3, METTL8, HES7, UCHL1, CFAP43, GIMAP5, USP5, ZNF516, CFAP53, GYPE, SAMD3, CDKN1C, SLC39A5, CHRD, TPGS1, KRT19, FAM47E-STBD1, VAV1, DLX2, HCN4, ANPEP, PDPN, COL8A1, ETV2, ZNF703, GPNMB, EPHB3, DUSP15, HEPACAM, NANOG, TSR2, CMTM8, KLK1, HOXA1, BICDL1, GDF3, SMAD6, PGM5, TFRC, MAML3, NRTN, SS18L2, PRDM14, IL20RA, RASGRP3, DPM3, SCN11A, PGF, MT1X, SFRP5, GLIPR1L1, EIF5AL1, ICAM5, ZNF524, RIMKLA, COL14A1, MGMT, HSD11B2, SAMD11, HAS2, AHDC1, FAM222A, NCAM1, AMIGO2, EFS, MARVELD3, SERPINE1, SMIM14, PANX3, USP43, TSR1, VSNL1, NECAB3, ALPK2, TMSB4X, PDGFRB, PRMT3, BMPER, SPP1, ZCCHC18, IGBP1, PAX2, AXL, CASQ1, ITGA8, ADRA2C, GAS1, SCNN1G, PCDH19, SLIT2, KCNK17, AOPEP, JUN, VWF, RAB7A, LRRC1, FLRT3, CXCL3, APLNR, ERBB3, PSMC4, SEPTIN1, SVEP1, PF4V1, HAND2, VIM, NPPA, KIFC2, USH1C, SPACA9, HS3ST3A1, LEMD1, RARB, DCUN1D5, C11orf96, TFAP2A, SLC16A3, ARL6IP4, HTRA1, TRAPPC6A, MYL3, REXO2, FGF17, TMEM119, SHISAL2B, AHNAK, FABP7, SNX24, CMTM5, HOXB2, CAMLG, NKX2-5, KCTD10, RASGRF2, BMP4, AQP7, ID2, KYNU, BIN1, HES4, TERF1, GATA3, SEPHS1, JCAD, TCEA3, COL13A1, KCNJ5, TMEM185A, EFEMP2, OPN3, TFPI2, CHRNB4, EIF2AK4, CRB2, JADE1, MOBP, FSD2, PLAGL1, EPB41L3, OBSCN, C1QTNF4, RRAGD, CRH, GLA, PREX1, TECRL, SDK2, TRMT9B, PYROXD2, GPR183, PNO1, DEFB1, CAMK2A, H2AC12, GCN1, SMOC2, ITGA5, CD9, EHBP1L1, ABHD14B, TENM4, NCS1, GLI2, STARD9, MN1, SGCA, SESN1, PRSS23, CNTNAP4, DCTN3, POLR2K, FZD4, CAST, GULP1, MAGEH1, DLK1, CLDN3, HVCN1, CAMK2N1, SERPINE2, PPFIA4, HAND1, SLC11A1, VPS37D, PTPRM, LTBP4, SKA3, PGPEP1, SOAT2, LIPG, NPTX1, FOXA1, CTDSP1, OVGP1, MPPED2, HSPB7, LIX1, CPA1, BIRC2, PDE4B, CDX1, PPP1R17, CFC1B, EPB41L2, EXD3, NUDC, EFNB1, HSD17B11, FBN2, WIPF3, S100A14, SMYD1, KLK13, DLC1, MYOM1, PHEX, JARID2, SNRPN, N4BP2L1, OSBPL3, HOXB3, PPIL1, ARSL, H2AC25, ARC, VAMP5, HAVCR2, CLSTN2, VPS28, TRIML2, ZEB2, LRAT, ITGA9, HOMEZ, SEMA6D, COP1, SEC11C, TGFBR2, SLC8A1, POLR3K, STMN2, ARHGAP6, ACAD8, COL2A1, MAGEA11, GAD1, BGN, MAP3K15, IP6K3, RASL11B, TBX3, ADRA2A, ADAMTS10, PRAP1, PLN, SMARCD3, SNRPG, IGFBP5, FOXS1, PNPLA4, NLGN4X, THY1, VLDLR, RABGAP1L, OSBPL10, PSME3, TMEM121, MCAM, SYTL1, MOG, CLCNKA, CNTFR, MMP24, SH2D3C, HSPA9, ZNF518B, LRRC47, TUBA4A, LRRC32, GATA4, RYR2, PHF19, KDM6B, DTNA, MANF, PLAAT3, HMGCS2, BMP5, ERICH2, SNAI2, MICAL2, CTF1, GNGT1, PARD6A, KIF1A, TSN, SLC41A2, FAM89A, AMOT, LYNX1, UNC5C, ADRB2, MT2A, CRABP2, FARSA, DLX6, SP5, OGT, MUC4, ASXL1, ASPG, RCSD1, MYLK3, DKK1, CLDN5, FGG, HHIPL2, TLE1, FKBP7, ST8SIA1, HECW2, CLDND2, ARHGEF17, EBF3, ELFN1, CREB5, VSTM2L, NDUFS6, DPPA4, PLA2G2A, EBF4, NTMT1, RBP1, TMEM132C, TBX6, TMEM82, SLC7A7, KCNH3, ATOH8, USP3, NPPB, LEF1, PDCD2L, TNC, TNFRSF12A, ABHD5, THYN1, ALKBH7, CLU, HSPB2, COL5A2, TXNDC12, IRX3, ABCG2, EPS8L2, NKX2-6, IRS1, IFT172, GRIN3B, KIF26B, MLLT3, NAT10, PFDN5, PIPOX, FTL, FAXC, P2RX3, DNAJB6, DNAJC4, FOXC2, GNL3, FCN3, DOK6, PRRT2, MEIS2, P2RX1, ATP8B3, CNPY2, ARL14, FOXO1, ADD2, ATP5MC1, SCPEP1, LRRC63, CEBPZ, UQCRB, ADA, TIMM17A, FOXF2, APOBEC2, LEFTY2, BLOC1S5, STAC, UBXN1, INSRR, PLAU, SULT1A1, CKM, TRNP1, NAA38, SELENOT, TMEM54, LMAN2, ZIC3, MMP2, SLC17A5, TMEM18, TPI1, EPOP, GRK5, FZD1, JAKMIP1, CCDC183, ELAVL2, NIPSNAP3A, NOP10, NTF3, CLDN6, IGFBP6, LNPEP, FOXF1, FAIM2, KLHL14, FMOD, SLC27A6, LENG8, COL23A1, WLS, MCU, KCNS3, RALYL, KAZALD1, CSF3R, EEF2, PRKD1, TCF21, DYSF, NPY1R, ADAM11, CPEB1, KCNG1, PPP1R14C, TEX2, CCDC92, CYFIP2, ALDH3A2, TLE6, KCNMA1, PAPPA, GRIA1, FARP1, COL9A2, DLX4, FGA, CEBPZOS, FZD2, IFIT3, FGF8, POLR3G, CEBPE, ELN, MRC2, ACSS3, TNFRSF21, OCIAD2, TENT5B, EMP3, VSTM1, PGLS, ZNF521, PTH1R, C1orf105, IL3RA, ID4, TMTC2, HRC, SOAT1, SLC46A3, EVA1B, ABI3, SMIM26, TMT1A, HOMER2, LAMA1, CXXC4, GNPDA1, SMLR1, SUMO1, C20orf203, AZU1, PRTG
